Gene lists read by software from the paper's tables and supplementary files (Rummagene). Names were converted to human gene symbols, whatever the organism studied; row order is not kept.

Genes (469): ABHD17C ABO ACE2 ACSL5 ACTG2 ADAM12 ADAMDEC1 ADGRF4 ADORA3 AEBP1 AGR2 AGR3 AHNAK2 AKR1B1 ALOX5AP ANKRD18A ANKRD22 ANKRD40CL ANLN ANTXR1 ANXA1 ANXA3 APOBEC1 APOD AREG ARHGEF38 ASPM ASPN ATP10B ATP1B1 ATP6V0D2 ATP9A AXIN2 BAIAP2L1 BCAT1 BCL2A1 BCL2L15 BHLHE41 BICC1 BMP4 BMP7 BUB1 BUB1B C3AR1 CA12 CA9 CAB39L CADPS CAPN8 CCDC80 CCDC88A CCL18 CCL2 CCL20 CCL24 CCNA2 CCND2 CCR4 CD109 CD2 CD37 CD3G CD48 CD52 CD53 CD74 CD84 CD86 CD96 CDC6 CDCA7 CDH1 CDH17 CDHR1 CDK1 CDKN3 CDS1 CEACAM1 CEACAM5 CEACAM6 CEACAM7 CEL CEMIP CENPF CEP55 CFTR CHIT1 CHMP4C CHRM3 CKB CKMT1A CKMT1B CLDN3 CLDN4 CLDN7 CLEC5A CLEC7A CLIP4 COL10A1 COL12A1 COL14A1 COL17A1 COL8A1 COLEC12 CPA3 CPA6 CRISPLD2 CST1 CTSE CTSK CXCL10 CXCL11 CXCL8 CXCL9 CXCR4 CYBB CYBRD1 CYP1B1 CYP2S1 CYTIP DACH1 DDX60 DIAPH3 DLGAP5 DMBT1 DNAJC5B DOCK10 DOCK2 DOCK8 DPEP1 DSC3 DSG2 DSG3 DSP DUOX2 E2F5 ECT2 EDIL3 EDN1 EFEMP1 EFNB2 EGLN3 EHF ELAPOR1 ELAPOR2 EMB EMP3 EPCAM EPHA3 EPHX4 EPPK1 ERAP2 ERBB3 EREG ERP27 ESCO2 ESRP1 EVI2B F13A1 FABP3 FAM111B FAP FCGR1A FCGR2A FDCSP FERMT1 FGF7 FPR3 FREM1 FRZB FUT3 FXYD3 FYB1 GABRA2 GABRE GALNT3 GALNT5 GBP3 GBP5 GCNT3 GDF15 GLIPR1 GLRA2 GNG4 GOLGA8A GPA33 GPC3 GPNMB GPR15LG GPR160 GPR171 GPR174 GPR183 GPR34 GPRC5A GPSM2 GPX2 GREM1 GRHL2 GRIN2B GRM8 GUCY2C H3C11 HACD4 HAS2 HAVCR1 HAVCR2 HHLA2 HLA-DMA HLA-DMB HLA-DPB1 HLA-DQA1 HLA-DQA2 HLA-DRA HMMR HNF4G HOXA13 HOXA5 HOXA7 HPGDS HTR1D HTR2B HUNK IBSP IDO1 IFI16 IFI27 IFI30 IL2RG IL7R IRAK3 ITGA2 ITGAM ITGAX ITGB6 ITGB8 ITGBL1 KCNH8 KCTD12 KIF11 KIF14 KIF18A KIF23 KLF5 KLHL6 KLK6 KRT19 KRT20 KRT23 LAIR1 LAMA2 LAMC2 LAPTM5 LCN2 LCP1 LDHB LEFTY1 LGALS4 LGR5 LIPH LPL LRP4 LRRC19 LRRC31 LRRC66 LUM LY6G6D LY86 LYZ MACC1 MAD2L1 MAL2 MANSC1 MAP2K6 ME1 MELK MEP1A MFAP5 MGAM2 MGP MKI67 MMP1 MMP12 MMP2 MMP7 MMP9 MNDA MOXD1 MS4A4A MSR1 MTMR11 MUC1 MUC12 MUC13 MUC17 MUC20 MXRA5 MYB MYO1A MYO5A MYO5B MYO5C NCF2 NCKAP1L NCR3LG1 NDC80 NETO2 NEXN NFE2L3 NIBAN1 NKD1 NOX1 NPNT NQO1 NUF2 NXPE1 NXPE2 NXPE4 OLFM4 OLR1 OXGR1 PARD6B PARM1 PARP15 PBK PCDH18 PCDHGB2 PCP4 PDGFD PDPN PERP PGAP1 PI15 PI3 PIK3CG PIP5K1B PKP2 PLA2G10 PLA2G4A PLA2G7 PLCB1 PLCB4 PLEKHS1 PLN PLS1 PLTP PLXDC2 PLXNC1 POF1B POSTN PPP1R14C PPP1R1B PPP1R9A PRAC1 PRELID3B PRELP PROM1 PRR11 PRR15L PRSS8 PRUNE2 PTPN13 PTPN22 PTPRC PTPRR PYGB QPCT RAB25 RAB31 RARRES1 RASEF REG1A RGS1 RNASE1 RNASE6 RNF43 RPS6KA6 RRM2 RUBCNL S100A14 S100A4 SACK1B SAMD5 SAMD9 SAMD9L SAMHD1 SATB2 SCEL SCIN SCNN1A SEMA3A SERPINB5 SFRP2 SFRP4 SGO1 SKA3 SLAMF6 SLAMF7 SLAMF8 SLC12A2 SLC16A6 SLC1A3 SLC26A2 SLC26A3 SLC28A3 SLC2A1 SLC2A3 SLC38A5 SLC44A4 SLC44A5 SLC5A1 SLC6A14 SLC6A20 SLC6A8 SLC7A11 SLC9A2 SMIM31 SMOC2 SOAT1 SOX9 SPAG1 SPC25 SPINK1 SPP1 SQLE ST6GALNAC1 ST8SIA4 STC1 STIL STMN2 STX19 SULF1 SULT1C2 TAS2R4 TESC TFEC TFF1 TFF3 TLR7 TM4SF19 TM4SF20 TM6SF1 TMC5 TMC7 TMEM171 TMEM236 TMEM255A TMEM45B TMPRSS4 TNFRSF11B TNS4 TOP2A TOX3 TPX2 TREM1 TRIM2 TRIM29 TRIM31 TRPM6 TSPAN1 TSPAN13 TSPAN8 TTK TYROBP UBD UGT8 VCAN VIL1 ZNF117
Column: 13073_2021_956_MOESM2_ESM.xlsx-Table_S2-Table_S2_Genes_n_514_used_as_input_for_NMF_classification_of_CRLMs
Caption: deviation (SD) across samples, and hierarchical clustering was similarly performed using Manhattan distance and ward.D**2**  Table S1. Association of clinical variables with PC1 and the liver score of CRLMs. Table S2. Genes (n = 514) used as input for NMF classification of CRLMs. Table S3. GSEA results based on NMF classification at K = 2. Table S4. GSEA result for the de novo LMS groups (at NMF K = 5). Table S5. Associations of the LMS subtypes (grouped) with mutations and selected clinical variables. Table S6: Associations of the LMS groups with clinical variables. Table S72. Univariable Cox Proportional hazard analysis. Table S8. Multivariable Cox Proportional hazard analysis. Table S9. Clinical information of GSE131418 dataset according to LMS subtypes. Table S10. Predictive RF model specification

Genes (168): ABHD17C ACSL5 AEBP1 AGR2 AHNAK2 AKR1B1 ANKRD40CL ANXA1 ANXA3 ARHGEF38 AXIN2 BAIAP2L1 BCAT1 BCL2L15 C3AR1 CAB39L CCDC88A CD109 CD37 CD48 CD53 CD84 CD86 CD96 CDCA7 CDHR1 CEACAM1 CEACAM5 CEACAM7 CKMT1A CLDN3 CLDN4 CLDN7 CLEC7A CLIP4 COL17A1 CPA6 CTSE CTSK CXCR4 CYP2S1 CYTIP DACH1 DOCK10 DOCK2 DOCK8 DPEP1 DSG3 DUOX2 EPCAM ERBB3 EVI2B FAP FRZB FXYD3 FYB1 GALNT3 GCNT3 GLRA2 GNG4 GPA33 GPNMB GPR15LG GPR160 GPR171 GPR34 GPRC5A GPSM2 GRM8 GUCY2C HACD4 HAVCR2 HHLA2 HLA-DMB HTR1D HUNK IRAK3 ITGAX ITGB6 ITGBL1 KCNH8 KCTD12 KLHL6 KLK6 KRT19 KRT20 LAIR1 LAMC2 LCN2 LGALS4 LGR5 LIPH LRRC19 LY6G6D LY86 LYZ MAL2 MANSC1 MEP1A MMP2 MNDA MOXD1 MS4A4A MSR1 MUC13 MUC20 MYO1A MYO5A MYO5C NCF2 NCKAP1L NCR3LG1 NEXN NFE2L3 NIBAN1 NKD1 NXPE4 OLFM4 OXGR1 PARM1 PERP PIK3CG PLA2G4A PLCB4 PLS1 PLTP PLXDC2 PLXNC1 PPP1R1B PRELID3B PRR15L PRSS8 PTPN13 PTPN22 PTPRC PTPRR RAB25 RAB31 RGS1 RNASE6 RNF43 RPS6KA6 RUBCNL S100A14 SATB2 SCEL SERPINB5 SLAMF8 SLC1A3 SLC26A2 SLC26A3 SLC44A4 SLC6A20 SLC6A8 SLC7A11 SOAT1 TAS2R4 TFEC TFF1 TM6SF1 TMEM236 TMEM45B TMPRSS4 TRIM31 TRPM6 TSPAN1 TYROBP VIL1
Column: 13073_2021_956_MOESM2_ESM.xlsx-Table_S10-Table_S10_Predictive_RF_model_specification

Paper: PMC8411513
